Gene lists read by software from the paper's tables and supplementary files (Rummagene). Names were converted to human gene symbols, whatever the organism studied; row order is not kept.

Genes (11): CD59, ANXA5, CXCR4, TAP1, GLA, ZFP36, ARGLU1, TCIRG1, CDK5RAP3, PER1, RGS2
Column: fimmu-16-1658975.nxml-Table_1-Gene

Paper: PMC12901417
